Paper: PMC9142077
Gene lists read by software from the paper's tables and supplementary files (Rummagene). Names were converted to human gene symbols, whatever the organism studied; row order is not kept.

Column: entropy-24-00586.nxml--Benchmark_Function
Caption: These test methods consist of unimodal functions, multimodal functions and extraordinary complex multimodal functions. **Table 1**  BenchmarkF1F2F3F4F5F6F7
Genes (5): F7, F2, F3, ATP5PF, F5
